Paper: PMC10227949
Gene lists read by software from the paper's tables and supplementary files (Rummagene). Names were converted to human gene symbols, whatever the organism studied; row order is not kept.

Column: fcell-11-1111684.nxml--Target
Caption: in 0.1% Triton X-100 (Sigma-Aldrich®, X100) in PBS+/+ containing 3% BSA. Appropriate primary antibodies (**Table 2**)  Primary antibodies used for immunostainingα-SMAALDH1A2BNC1TBXTCALPONINCardiac TROPONIN T (cTNT)CD31EOMESISL1KDR/FLK-1/VEGFR2KRT18 (CK18)MLC2aMLC2vNANOGNKX2.5OCT4SOX2SSEA1SSEA4TBX5VE-CADHERINVIMENTINWT1ZO-1
Genes (14): PECAM1 MYL7 BNC1 NANOG ALDH1A2 ISL1 TBXT EOMES TBX5 TJP1 NKX2-5 SOX2 WT1 POU5F1
